Paper: PMC13548672
Source: Rummagene, which extracts columns of genes from supplementary tables. Genes are given as human symbols even where the study used another organism, and not in the table's order.

Column: v1.xml-Table_1-gene
Genes (18): TUBA4A GALNT2 COL7A1 SPTBN2 ALG3 B3GNT8 GRIA1 B4GALT2 KDELR2 OSTC B4GALT4 RENBP ALG8 B3GNT3 TUBB6 YKT6 GNPNAT1 TUBA1C
